Source: Rummagene, which extracts columns of genes from supplementary tables. Genes are given as human symbols even where the study used another organism, and not in the table's order.

Genes (25): AURKB, BARD1, BIRC5, BUB1, CCNA2, CDK1, CENPA, CENPE, EZH2, KIF11, KIF20A, KIF20B, KIF23, NEK2, NUSAP1, PBK, PRC1, QPCT, RACGAP1, SMC4, SPAG5, TK1, TOP2A, TPX2, UBE2C
Column: sciadv.ado1463_sm.pdf-4-NUP62

Genes (5): BUB1B, CCNA2, FOXM1, LMNB1, SERPINE1
Column: sciadv.ado1463_sm.pdf-6-Unnamed_3

Paper: PMC11100565
